Paper: PMC3226197
Source: Rummagene, which extracts columns of genes from supplementary tables. Genes are given as human symbols even where the study used another organism, and not in the table's order.

Column: 1471-2105-10-S11-S8-S1.xls-Sheet1-GENE_SYMBOL
Caption: accessions corresponding to each element on the array. To do this we used ArrayIDer [**1**]  Additional file 1ArrayIDer Output. To facilitate linking array data to information in multiple public databases, ArrayIDer retrieves structural annotations for array elements and provides corresponding identifiers used in public databases (including UniProtKB, Ensembl, RefSeq, IPI and UniGene). The identifiers are: probe name, horse gene ID, the public accession number, the Unigene ID, any gene symbols it has, the Entrez Gene ID, its RefSeq accession number, and its UniprotKB ID. This is only an example, and the rest of the equine array data from ArrayIDer will be made publicly available via AgBase  Click here for file
Genes (29): BMAL1, BSG, CA12, CCL2, CCR5, EEF1A1, EEF1G, FEZ1, FMOD, HK2, HPGD, HSD17B1, IL10, IL2, LUM, MIA, MRGPRF, NXF1, PECAM1, PLA2G10, POLD3, PSIP1, RNASEL, RPS27L, SNX1, SNX22, TLR3, TP53, USP3

Column: 1471-2105-10-S11-S8-S2.xls-Sheet1-DB_Object_Symbol
Caption: to the equine proteins. Fifty gene products were manually annotated using ISO annotation, producing 5**2**  Additional file 2List of the fifty manual curated genes and respective GO annotations. This excel file is a list of the genes that were manually curated. File includes probe ID, database, accession number, and name of gene. The file also includes the 529 annotations that correlate to the fifty genes  Click here for file
Genes (38): ALOX5AP, CA12, CACNA1S, CAV2, COL3A1, COMP, CPT1A, CSF3, CSN2, CYP11A1, EEF1G, FEZ1, FST, GNRHR, GSDME, HPGD, IL5, KIT, LITAF, MAOB, MMP1, MX1, PDC, PECAM1, PLA2G2A, POLD3, PSIP1, PTH, RPS27L, S100A6, SLC2A5, SNX1, STAR, TLR2, TLR9, TNF, TNMD, VEGFA
